Source: Rummagene, which extracts columns of genes from supplementary tables. Genes are given as human symbols even where the study used another organism, and not in the table's order.

Genes (6): PIK3CA BRAF KRAS PTEN TP53 MRC1
Column: mmc3.docx-0-Unnamed_0
Caption: characteristics of the human CRC cell lines used in this study are summarized in **Supplementary Table S1**  Supplementary Tables

Paper: PMC5884014
